Source: Rummagene, which extracts columns of genes from supplementary tables. Genes are given as human symbols even where the study used another organism, and not in the table's order.

Genes (6): GCG, QPCT, GCA, FLVCR2, GUCY2C, SFXN1
Column: 41586_2026_10803_MOESM1_ESM.pdf-46-CCA; 41586_2026_10803_MOESM1_ESM.pdf-46-CCA_1; 41586_2026_10803_MOESM1_ESM.pdf-46-CCA_2; 41586_2026_10803_MOESM1_ESM.pdf-46-CCA_3; 41586_2026_10803_MOESM1_ESM.pdf-47-CCC_1; and 2 more

Genes (5): GUCY2C, GCA, GCG, SFXN1, QPCT
Column: 41586_2026_10803_MOESM1_ESM.pdf-47-CCC

Genes (5): QPCT, FLVCR2, SFXN1, GCA, ATM
Column: 41586_2026_10803_MOESM1_ESM.pdf-48-CCG

Genes (6): QPCT, ATM, SFXN1, GCA, FLVCR2, GCG
Column: 41586_2026_10803_MOESM1_ESM.pdf-48-CCG_1

Genes (168): PIK3CA, KMT2C, TRRAP, AMER1, JAK3, MSH2, ARID1A, UBR5, PTPRT, JAK1, EGFR, MAX, LMNA, RB1, PIK3CD, SMAD4, KRAS, ASXL1, PTPN11, TP53, RRAS2, SETD2, CARD11, SMO, LYN, BCL11B, CLIP1, ATRX, GNAS, NCOR1, ALK, NUP214, IDH2, SMARCA4, CDKN2A, PTPN1, PMS2, GNB1, MAPK1, ROS1, H3C2, KDR, ATR, ETV4, ATM, EZH2, SF3B1, HRAS, PPM1D, PIK3R1, ITGAV, FBXW7, TCF7L2, CRNKL1, CACNA1D, GATA3, HIF1A, TGFBR1, FGFR4, GRIN2A, MAP3K1, CTNNB1, ERBB4, MYC, ACVR2A, MED12, LATS1, POLE, RECQL4, ETV1, APC, FAM135B, IDH1, MYCN, PPP2R1A, DGCR8, STAG2, STAT5B, GTF2I, AFF3, MSH3, FAT4, VHL, H3-3A, KIT, CHD2, BRCA2, ROBO2, WRN, BAX, MYOD1, PABPC1, SPECC1, LRP1B, NOTCH2, MUC6, CDH11, RPL22, JAK2, SMARCD1, BRIP1, BCL9, WT1, ACVR1, EIF1AX, CIITA, FLT4, EML4, LARP4B, NT5C2, KMT2A, XPO1, SIX1, EPHA3, ASPM, EP300, GPC5, RNF213, FLT3, RET, TPR, MLH1, CD209, PDGFRA, NOTCH1, COL3A1, NPM1, PTEN, DROSHA, MUC4, NFE2L2, CREBBP, CIC, TGFBR2, FOXP1, ZMYM3, DICER1, NSD2, SYK, HNF1A, SPEN, BCOR, BRAF, CTCF, TYK2, MEN1, TNRC18, TET2, MSH6, RNF43, NRAS, NRG1, PBRM1, DNMT3A, MIDEAS, BCLAF1, FGFR1, HLA-A, NF1, KMT2D, FAT1, SETD1B, PTPN13, MAP2K1, FBLN2, SMARCB1, NUTM2D, POLD1
Column: 41586_2026_10803_MOESM3_ESM.xlsx-Table_S5_-_Drivers-Supplementary_Table_5_-_Driver_events_identified_in_the_KZM_cohort

Genes (166): PDGFRA, KRAS, PIK3R1, MEN1, SIX1, MUC6, GPC5, CLIP1, NOTCH2, MSH2, NF1, BCL11B, FLT4, PPM1D, WRN, CACNA1D, ETV4, PABPC1, POLD1, HIF1A, WT1, NUP214, STAT5B, CHD2, VHL, POLE, TGFBR1, SMO, MSH6, RET, KIT, RB1, IDH1, ERBB4, FOXP1, NUTM2D, TP53, AFF3, FGFR4, PMS2, AMER1, CDKN2A, SETD2, PIK3CA, ZMYM3, MYC, EZH2, SYK, H3-3A, EGFR, ATR, HRAS, PPP2R1A, COL3A1, NFE2L2, SPEN, LYN, CTNNB1, JAK1, ATRX, PTPRT, CRNKL1, SETD1B, GATA3, ARID1A, MLH1, PBRM1, SMARCB1, GRIN2A, HNF1A, MUC4, MIDEAS, SMARCD1, MED12, UBR5, ALK, NOTCH1, PTEN, DGCR8, FAT1, MAX, EML4, BRAF, DICER1, PTPN13, RPL22, NT5C2, TYK2, RRAS2, NRG1, LATS1, MYCN, CD209, SMARCA4, FAT4, CDH11, FAM135B, FBLN2, SF3B1, LMNA, MAP3K1, LARP4B, CARD11, BCL9, TCF7L2, MAPK1, NCOR1, FGFR1, LRP1B, ROS1, TNRC18, CREBBP, EP300, NRAS, BRCA2, FBXW7, BAX, GNAS, IDH2, MSH3, BCOR, JAK2, MAP2K1, PTPN11, XPO1, NSD2, ACVR1, CIITA, FLT3, STAG2, SPECC1, KMT2D, APC, TGFBR2, PTPN1, PIK3CD, SMAD4, NPM1, TRRAP, DNMT3A, HLA-A, TET2, EIF1AX, MYOD1, KMT2A, DROSHA, RNF213, CTCF, EPHA3, ACVR2A, ETV1, ATM, KMT2C, BRIP1, TPR, RECQL4, ASPM, ROBO2, BCLAF1, KDR, GNB1, CIC, ITGAV, JAK3, ASXL1, RNF43
Column: 41586_2026_10803_MOESM3_ESM.xlsx-Table_S5_-_Drivers-Unnamed_15

Genes (39): KRAS, MUC4, ACVR1, MUC6, SMARCB1, PIK3CA, H3C2, PABPC1, GPC5, BCOR, PTEN, KMT2C, ATRX, POT1, BAP1, NF1, KMT2D, TP53, NRAS, CTNNB1, RPL22, NR4A3, BCLAF1, SOS1, ALK, NCOA4, CREBBP, ARID1A, H3-3A, FGFR1, FAM47C, TMEM127, P2RY8, HRAS, BRAF, PPM1D, MUC16, RB1, HLA-A
Column: 41586_2026_10803_MOESM3_ESM.xlsx-Table_S6_-_Driver_Tools-Supplementary_Table_6_-_Driver_genes_identified_in_the_KZM_cohort_by_4_different_tools

Genes (10): ACVR2A, ARID1A, AMER1, APC, ASPM, ASXL1, ACVR1, ALK, AFF3, ATM
Column: 41586_2026_10803_MOESM4_ESM.pdf-0-ACVR1; 41586_2026_10803_MOESM4_ESM.pdf-0-ACVR1_1

Genes (17): CACNA1D, BRCA2, BCL11B, BAX, CDH11, CIC, CDKN2A, BCOR, BRIP1, ATRX, BRAF, BCL9, BCLAF1, CHD2, CD209, ATR, CARD11
Column: 41586_2026_10803_MOESM4_ESM.pdf-1-ATM; 41586_2026_10803_MOESM4_ESM.pdf-1-ATM_1; 41586_2026_10803_MOESM4_ESM.pdf-17-ATM

Genes (20): EML4, EGFR, ETV1, CTCF, CLIP1, DROSHA, EPHA3, CIITA, ERBB4, DGCR8, COL3A1, EP300, CREBBP, MIDEAS, DNMT3A, CRNKL1, EIF1AX, DICER1, CIC, CTNNB1
Column: 41586_2026_10803_MOESM4_ESM.pdf-2-CIC; 41586_2026_10803_MOESM4_ESM.pdf-2-CIC_1

Genes (19): FGFR1, GRIN2A, H3-3A, EZH2, FLT4, GATA3, FOXP1, FGFR4, FAT1, ETV4, GNB1, FAT4, GPC5, FLT3, FAM135B, GNAS, GTF2I, FBLN2, FBXW7
Column: 41586_2026_10803_MOESM4_ESM.pdf-3-ETV1; 41586_2026_10803_MOESM4_ESM.pdf-3-ETV1_1; 41586_2026_10803_MOESM4_ESM.pdf-19-ETV1

Genes (6): HLA-A, HNF1A, HIF1A, H3C2, H3-3A, HRAS
Column: 41586_2026_10803_MOESM4_ESM.pdf-4-H3F3A; 41586_2026_10803_MOESM4_ESM.pdf-4-H3F3A_1; 41586_2026_10803_MOESM4_ESM.pdf-20-H3F3A

Genes (10): JAK3, JAK1, KDR, KMT2A, KMT2C, ITGAV, IDH1, KIT, JAK2, IDH2
Column: 41586_2026_10803_MOESM4_ESM.pdf-5-IDH1; 41586_2026_10803_MOESM4_ESM.pdf-5-IDH1_1; 41586_2026_10803_MOESM4_ESM.pdf-21-IDH1

Genes (18): MSH6, MEN1, LATS1, KRAS, LRP1B, MAP2K1, MAP3K1, KMT2C, MSH2, MSH3, MAPK1, KMT2D, MLH1, LYN, LMNA, LARP4B, MED12, MAX
Column: 41586_2026_10803_MOESM4_ESM.pdf-6-KMT2C; 41586_2026_10803_MOESM4_ESM.pdf-6-KMT2C_1; 41586_2026_10803_MOESM4_ESM.pdf-22-KMT2C

Genes (7): MYC, MUC6, NF1, MYOD1, NCOR1, MUC4, MYCN
Column: 41586_2026_10803_MOESM4_ESM.pdf-7-MSH6; 41586_2026_10803_MOESM4_ESM.pdf-7-MSH6_1; 41586_2026_10803_MOESM4_ESM.pdf-23-MUC4

Genes (9): NOTCH2, NT5C2, NUP214, NPM1, NFE2L2, NRAS, NF1, NRG1, NOTCH1
Column: 41586_2026_10803_MOESM4_ESM.pdf-8-NF1; 41586_2026_10803_MOESM4_ESM.pdf-8-NF1_1; 41586_2026_10803_MOESM4_ESM.pdf-24-NF1

Genes (11): POLE, PPP2R1A, PPM1D, PIK3R1, PIK3CD, PTEN, PTPN1, POLD1, PMS2, PIK3CA, PTPN11
Column: 41586_2026_10803_MOESM4_ESM.pdf-10-PIK3CA; 41586_2026_10803_MOESM4_ESM.pdf-10-PIK3CA_1; 41586_2026_10803_MOESM4_ESM.pdf-26-PIK3CA

Genes (17): SIX1, PTPRT, SETD2, SMAD4, RNF213, ROBO2, RB1, PTPN13, RECQL4, RPL22, SF3B1, SETD1B, RRAS2, PTPN11, ROS1, RET, RNF43
Column: 41586_2026_10803_MOESM4_ESM.pdf-11-PTPN11; 41586_2026_10803_MOESM4_ESM.pdf-11-PTPN11_1; 41586_2026_10803_MOESM4_ESM.pdf-27-PTPN11

Genes (16): SMAD4, TCF7L2, TNRC18, SMARCA4, TP53, TGFBR2, SPECC1, SPEN, SMARCD1, STAT5B, SMARCB1, TET2, TGFBR1, SMO, SYK, STAG2
Column: 41586_2026_10803_MOESM4_ESM.pdf-12-SMAD4

Genes (9): TRRAP, VHL, TYK2, UBR5, NSD2, WT1, TP53, WRN, TPR
Column: 41586_2026_10803_MOESM4_ESM.pdf-14-TP53; 41586_2026_10803_MOESM4_ESM.pdf-14-TP53_1; 41586_2026_10803_MOESM4_ESM.pdf-30-TP53

Genes (18): EP300, EIF1AX, CREBBP, DICER1, CLIP1, MIDEAS, CTNNB1, COL3A1, CRNKL1, DROSHA, EGFR, CTCF, DGCR8, ERBB4, ETV1, EPHA3, EML4, DNMT3A
Column: 41586_2026_10803_MOESM4_ESM.pdf-18-CIITA

Genes (45): PDGFRA, RB1, NRAS, BRCA2, POLE, NT5C2, BRAF, MUC4, ALK, KMT2D, H3-3A, KRAS, SMARCB1, FBXW7, DNMT3A, SETD2, MED12, FLT3, ARID1A, FGFR4, CTNNB1, FGFR1, DICER1, PTPN11, IDH1, MYCN, PIK3CA, WT1, TP53, TET2, ATM, PPM1D, SMAD4, H3C2, CD209, ACVR1, PIK3R1, PTEN, APC, XPO1, SMARCA4, HRAS, NF1, CIC, GNAS
Column: 41586_2026_10803_MOESM12_ESM.xlsx-ExFig_2b-Unnamed_0

Paper: PMC13581601
